Paper: PMC3903766
Gene lists read by software from the paper's tables and supplementary files (Rummagene). Names were converted to human gene symbols, whatever the organism studied; row order is not kept.

Column: pone.0087571.s001.xls-Table_S5-Unnamed_1
Caption: the overlapping CNVs among different samples, a total of 1,344 CNVRs (Table S1 in **File S1**)  Supporting tables. Table S1, Detailed information of each CNVR identified in this study. Table S2, Detailed information between CNVRs detected in the study with those in the previous reports. Table S3, Detailed information of the validated CNVRs and the primers used in quantitative PCR analyses. Table S4, Annotation of genes in CNVRs detected in this study. Table S5, dN/dS ratio of genes in CNVRs identified and non-CNVRs. Table S6, Gene Ontology of genes in CNVRs identified. Table S7, Pathway of genes in CNVRs identified. Table S8, QTLs harbored within or partially overlapped with identified CNVRs across the pig genome. Table S9, CNVRs completely or partially overlapped genes in Online Mendelian Inheritance in Man annotations.(XLS)  Click here for additional data file
Genes (498): AADAT, ABCB1, ABCC2, ABCC4, ABCG2, ABHD17A, ACSF2, ACSL5, ADAMTS3, ADGRB3, ADIG, AFG1L, AGPAT4, AHSA1, ALKBH8, ANKDD1B, ANKRD26, ANKRD40, ANOS1, APP, AREL1, ARHGAP15, ARHGAP32, ASB13, ATP5MJ, B2M, B4GALT1, BAZ1A, BBS9, BCAR3, BFAR, BMP6, BMPR1B, BRAF, BRINP3, C4BPA, C6orf141, CACNA2D1, CAMP, CARM1, CASK, CASP10, CCBE1, CCDC169-SOHLH2, CCNA1, CCNT1, CD36, CDK17, CDK20, CEP290, CEP43, CFAP221, CFAP251, CFAP58, CHM, CHUK, CLCA4, CLDN23, CMIP, CMTM6, CNOT1, COLEC11, COMMD9, CORIN, COX5B, CPD, CPNE4, CRISP1, CRISPLD1, CRYL1, CSF2RB, CSGALNACT1, CSTA, CTNND2, CUL5, CWH43, CYBB, CYP2B6, CYP2C18, CYP2C19, CYP2C8, CYP2C9, CYP2D6, CYP4A11, CYP4A22, CYP4F3, CYP4X1, DCDC2, DEFB110, DEFB113, DEFB114, DENND2A, DIRAS2, DISC1, DNMBP, DOK4, DPP6, DPYD, DPYS, DTNBP1, DTWD2, DUSP21, EDA, EDARADD, ELAVL2, ENY2, EPHA8, ETV6, FAM135B, FAM177A1, FARP1, FASN, FAT3, FCAR, FCHSD2, FLT1, FMO1, FRAS1, FUT8, FYB1, FYN, GANC, GARIN1B, GARNL3, GGT1, GGT5, GGTLC1, GGTLC2, GLI2, GLYAT, GOLGA5, GP6, GPHN, GPM6B, GRK4, GRM8, GSDMC, GSDME, GSE1, GSTCD, GTF3C1, HADH, HBS1L, HELZ2, HHAT, HLA-A, HLA-B, HLA-C, HLA-E, HLA-F, HLA-G, HMBOX1, HNRNPA2B1, HTRA3, HUWE1, IGF1R, IGFBP5, IGSF5, IL1RAPL2, INAVA, IRF2, IRS1, ISX, ITLN1, ITLN2, JAKMIP3, KCNK1, KCNK13, KCNN2, KIAA0319, KIF26B, KIF5C, KIT, KLF3, KLHL20, KRT6A, KRT6B, KRT6C, LACTB2, LAMP1, LARP4B, LCMT1, LCT, LECT2, LEF1, LGR5, LIPT2, LRRC38, LRRC63, LRRC7, LRRC75B, LRRC8A, LSG1, LSM14A, LUC7L3, LZTS1, MAGI3, MAN1A1, MANBA, MAOB, MAP3K4, MAP3K8, MAPK10, MBD3L2, MBD3L3, MBD3L4, MBD3L5, MBNL1, MCM9, MCTS1, MDGA2, MEIS2, METTL21C, MFSD2B, MOGAT2, MRPL44, MSN, MSRB3, MT3, MYADM, MYH10, MYH13, NAGA, NALF1, NANOS1, NAV1, NCR1, NDUFA10, NDUFA6, NDUFC1, NELL2, NEU3, NLRP2, NLRP7, NSMAF, NT5DC1, NTRK2, NUDCD1, NUDT10, NUDT11, OC90, OCIAD1, ODF4, OGDH, OR10A2, OR10A5, OR10AG1, OR10G4, OR10G7, OR10G8, OR10G9, OR10S1, OR11G2, OR12D3, OR13J1, OR1A1, OR1A2, OR1D2, OR1D5, OR1J4, OR1L8, OR2AE1, OR2AT4, OR2B3, OR2J3, OR2M2, OR2M3, OR2M5, OR2M7, OR2W1, OR4A47, OR4P4, OR4S1, OR4X1, OR4X2, OR51I1, OR51I2, OR51Q1, OR52A1, OR52A5, OR52D1, OR52M1, OR56A1, OR56A4, OR5AN1, OR5AP2, OR5C1, OR5F1, OR5K3, OR5M1, OR5M10, OR5M3, OR5M8, OR5P2, OR5V1, OR6B2, OR6B3, OR6C1, OR6C3, OR6C4, OR6C6, OR6C65, OR6C68, OR6C75, OR6C76, OR6V1, OR7A10, OR7A17, OR7A5, OR7C2, OR7E24, OR8A1, OR8H1, OR8H2, OR8H3, OR8I2, OR8J1, OR8J3, OR8K5, OR9G1, OR9G4, OR9K2, ORC4, OSBPL10, OSBPL3, OSBPL5, OTULINL, PAGE2, PAGE2B, PAGE5, PARD3B, PARN, PARP14, PARP9, PARVG, PCBP4, PCDH7, PCDHB11, PCDHB12, PCDHB4, PCDHB6, PCDHGA6, PCDHGA7, PCLO, PDE4DIP, PDLIM5, PEX19, PF4, PF4V1, PFN3, PHETA2, PIGS, PIK3C3, PLA2G2A, PLEKHA1, PLEKHM1, PNPLA4, POMC, PPP1R12B, PPP3CA, PRG3, PRR5L, PSD3, PSMB5, PWWP3B, RAB11FIP5, RAB9A, RALGAPB, RASAL2, RBBP4, RBFOX2, RERG, REXO4, RIN2, RPL21, RPP30, RPS7, RSAD1, RUNX1, RYR2, SAMD15, SARM1, SCCPDH, SCTR, SEC11C, SEC13, SEC24B, SEMA5A, SERINC5, SERPINA11, SH3KBP1, SHISAL1, SHOC2, SHROOM4, SIPA1L2, SLC13A2, SLC19A3, SLC26A7, SLC26A8, SLC35C1, SLC46A1, SLC5A1, SLC5A4, SLC5A9, SLC7A1, SMAD5, SMDT1, SMPD3, SNX9, SOHLH2, SP100, SP140L, SPPL3, SRBD1, SSBP2, STARD7, STK24, STK32B, STON2, SULF2, SULT4A1, SYN1, SYNC, SYT14, TADA1, TBC1D30, TBC1D32, TBX19, TDRD9, TFB2M, THAP6, TIMM29, TMC3, TMEM106C, TMEM144, TMEM232, TMPRSS4, TNFRSF19, TNS3, TPH2, TRAPPC12, TRIM43, TRIM50, TRIT1, TRPC7, TSLIG1, TSPAN6, TUSC3, UACA, UBE2D3, UBE2L6, UGGT2, URB2, USP17L10, USP17L11, USP17L12, USP17L13, USP17L15, USP17L17, USP17L18, USP17L19, USP17L2, USP17L20, USP17L21, USP17L22, USP17L24, USP17L25, USP17L26, USP17L27, USP17L28, USP17L29, USP17L30, USP17L5, USP20, VTI1A, VTN, VWA8, WBP2NL, WFDC1, WIPF1, YIPF2, YWHAZ, ZDHHC6, ZFHX3, ZFP37, ZFPM2, ZMIZ2, ZNF169, ZNF608, ZNF622, ZNF705A, ZNF705B, ZNF705D, ZNF705G, ZSCAN16, ZSCAN5A, ZSCAN5B, ZSCAN5C

Column: pone.0087571.s001.xls-Table_S9-Homologous_human_genes
Genes (46): ABCC2, ANKRD26, APP, B2M, B4GALT1, BBS9, BRAF, CASP10, CCBE1, CEP43, CHUK, CSTA, CTNND2, CYP2C19, CYP2C8, CYP2C9, DISC1, DPP6, EDARADD, GGT1, GLI2, GSDME, IGF1R, IRS1, LCT, LRRC8A, LZTS1, MAP3K8, NDUFA10, NTRK2, OGDH, ORC4, PEX19, PLEKHA1, PLEKHM1, POMC, RIN2, RUNX1, RYR2, SHOC2, SLC19A3, SLC35C1, SLC46A1, SLC5A1, TUSC3, WIPF1

Column: pone.0087571.s001.xls-Table_S9-Unnamed_8
Genes (47): ABCC2, ANKRD26, APP, B2M, B4GALT1, BBS9, BRAF, CASP10, CCBE1, CEP43, CHUK, CSTA, CTNND2, CYP2C19, CYP2C8, CYP2C9, DISC1, DPP6, EDARADD, GGT1, GLI2, GSDME, IGF1R, IRS1, LCT, LOC102724197, LRRC8A, LZTS1, MAP3K8, NDUFA10, NTRK2, OGDH, ORC4, PEX19, PLEKHA1, PLEKHM1, POMC, RIN2, RUNX1, RYR2, SHOC2, SLC19A3, SLC35C1, SLC46A1, SLC5A1, TUSC3, WIPF1
